Paper: PMC10600156
Gene lists read by software from the paper's tables and supplementary files (Rummagene). Names were converted to human gene symbols, whatever the organism studied; row order is not kept.

Column: 41598_2023_Article_45566.nxml--Gene_symbol
Caption: 3B,C). The biological functions and the coefficients of signature genes are shown in Table **2**  Prognostic genes obtained from the LASSO Cox regression modelCPEFHL5GBP1GNLYGPR82IL18RAPLILRA2NDRG4PLB1
Genes (9): CPE FHL5 GBP1 GNLY GPR82 IL18RAP LILRA2 NDRG4 PLB1
